Source: Rummagene, which extracts columns of genes from supplementary tables. Genes are given as human symbols even where the study used another organism, and not in the table's order.

Genes (5): HDAC6, TCEAL1, AIFM1, HDAC1, ROS1
Column: JBB2011-830260.nxml--Mechanisms
Caption: including mTOR, AIF, ROS, CDKs, and HDAC1/6, play important roles in regulating HDAC-induced autophagy (**Table 3**)  Effects of HDAC inhibitor on the process of autophagymTORAIFROSp21CIP/WAF1HDAC1HDAC6Mitochondria

Paper: PMC3100649
